Paper: PMC13518343
Gene lists read by software from the paper's tables and supplementary files (Rummagene). Names were converted to human gene symbols, whatever the organism studied; row order is not kept.

Column: Table3.xlsx-targetNet-转换后
Genes (78): HSD11B1 CNR2 MIF DRD5 GPR35 TUBB2B AR CA4 CYP2C19 CASP9 CYP1A2 GRIA2 NOS3 NR3C1 SRD5A2 HDAC4 SRD5A1 DRD2 STS CES1 ADRA2B PRKCG SLC6A9 ABCB1 AHR HTR1E CHRM3 CTSG CA6 GRM2 OPRM1 PTGS1 OPRK1 BCL2A1 CYP3A4 TLR9 S1PR2 PTGS2 PGR CYP2C9 HSD11B2 CHRM5 SIRT2 APOBEC3A PDE5A LIPE DUSP3 CA5B RIPK2 CHRNA4 SIGMAR1 CHRM1 DNMT1 CHRM4 CACNA1B CA12 CYP17A1 ESR1 HSD17B1 NR2F2 MGLL CA5A PLA2G1B CHRM2 CDC25B ALOX15 NR3C2 HSP90AA1 APOBEC3G CTDSP1 PDE3A CES2 GALR3 ESR2 HSD17B3 CYP19A1 ADRA2C MAOA

Column: Table3.xlsx-SwissTargetPrediction-Common_name
Genes (91): HTR2C NAAA METAP2 CA1 MAPK10 PTPN1 AR CDK1 MAOA CA9 MALT1 JAK2 CSF1R CYP1A2 IRAK4 ADORA1 ERBB2 CACNA1C GLP1R GRM5 KAT2B GABRA5 ESR2 PPIA KCNJ11 GSTP1 MTNR1A CA2 TAAR1 SLC6A2 IDO1 CYP2C9 CES1 TBXAS1 HTR1A TYK2 SLC6A3 FLT3 JAK1 CPT1A SLC29A1 FAAH GUSB GRK2 CCR3 PRCP HSD11B1 TRPV1 GABRA1 GSK3B HTR5A CA12 MAPK8 HMOX1 CRHR1 CYP19A1 CHRM1 IRAK1 SLC6A4 TGFBR1 ALPL KDR TTR FLT1 AKR1B1 CDK2 CHRM2 ADORA3 GSK3A TRPA1 JAK3 MAOB PDE5A CYP2C19 EGFR NR3C2 HTR2B TYMS MAPK9 ADORA2A ADRA1D LRRK2 PTK6 TLR9 BRD4 HSP90AA1 CYP11B2 HCRTR1 HCRTR2 MTNR1B PRKCG

Column: Table3.xlsx-SwissTargetPrediction-Common
Genes (96): CPT1A JAK1 GABRA1 CHRM2 CYP1A2 CES1 PRCP SLC6A2 SLC6A4 NAAA CACNA1C CYP19A1 GRK2 CCNE1 HTR2C IRAK1 AR HSP90AA1 JAK3 CSF1R GLP1R GUSB CDK1 PDE5A GSTP1 ADORA1 HSD11B1 CA2 BRD4 CYP2C9 HTR5A HCRTR1 ADORA3 CYP2C19 GRM5 GSK3A ERBB2 PRKCG MAPK9 MAPK8 METAP2 MAOA KDR HMOX1 PTPN1 GABRB3 NR3C2 ADRA1D MAOB MTNR1B CDK2 PPIA TTR MTNR1A HTR1A SLC29A1 HTR2B TYK2 CA12 ADORA2A SLC6A3 TGFBR1 MALT1 ALPL ESR2 CA9 KCNJ11 FLT1 HCRTR2 TRPA1 JAK2 CCNB3 PTK6 GSK3B KAT2B TYMS LRRK2 GABRA2 CDK5R1 TBXAS1 CRHR1 TLR9 CCR3 CA1 FAAH FLT3 MAPK10 IDO1 AKR1B1 CHRM1 IRAK4 EGFR GABRA5 TAAR1 TRPV1 CYP11B2

Column: Table3.xlsx-SwissTargetPrediction-name
Genes (8): CCNA1 GABRB3 CDK1 GABRA3 CDK5 GABRB2 CDK2 GABRG2

Column: Table3.xlsx-SwissTargetPrediction-Unnamed_11
Genes (5): GABRA5 GABRA1 CCNA2 CCNB1 GABRG2
